Source: Rummagene, which extracts columns of genes from supplementary tables. Genes are given as human symbols even where the study used another organism, and not in the table's order.

Genes (12): CPA4, DIAPH2, EFTUD2, PAFAH1B3, QKI, SHISAL2A, SNX24, TACC3, TTC39C, TUBD1, USF2, ZNF836
Column: BMRI2017-7498151.nxml--Gene_symbol
Caption: between the A549/DDP and A549 cell, including 795 mRNAs upregulated and 917 mRNAs downregulated (**Table 2**)  Some upregulated or downregulated mRNAs in A549/DDPUSF2EFTUD2TTC39CZNF836TUBD1PAFAH1B3TACC3QKIFAM159ADIAPH2CPA4SNX24

Genes (12): C1orf185, CD1B, CDKN2C, DPYD, FUCA1, GPSM2, MAD2L2, NUF2, RAP1GAP, SCMH1, TAF13, WDR47
Column: 7498151.f1.docx-1-NearbyGeneSymbol
Caption: Supplemental TABLE 1: Some up-regulated or down-regulated lncRNA in A549/DDP.Supplemental TABLE 2: Some up-regulated or down-regulated lincRNA in A549/DDP and regulation mRNA.Supplemental TABLE 3: Some up-regulated or down-regulated enhancer lncRNA in A549/DDP and regulation mRNA.Supplemental TABLE 4: Some up-regulated or down-regulated antisense lncRNA in A549/DDP and regulation mRNA

Genes (13): AGRN, AOPEP, CENPP, CHIC1, DOCK8, FOXD4, HES4, LIN9, PRKCQ, SDCBP2, TNFRSF18, TNFSF15, ZNG1A
Column: 7498151.f1.docx-2-NearbyGeneSymbol

Genes (10): DEPDC1, DLG3, EYA4, LIX1L, RBMS3, TMEM39B, UGT1A3, UGT1A6, UGT1A8, UGT1A9
Column: 7498151.f1.docx-3-NearbyGene_Symbol

Paper: PMC5723956
